Source: Rummagene, which extracts columns of genes from supplementary tables. Genes are given as human symbols even where the study used another organism, and not in the table's order.

Genes (5): GABRD ARC GRIK2 GRID2 GAPDH
Column: bsr-41-bsr20210391.nxml--Gene; bsr-41-bsr20210391.nxml--Name_of_antibody
Caption: with primary antibodies (anti-ARC, 1:5000; anti-GRID2, anti-GRIK2, anti-GABRD, 1:1000, Abcam, U.S.A.) overnight at 4°C (**Table 2**)  Antibody information for Western blottingGAPDHGABRDGRID2GRIK2ARCAnti-Rabbit IgG

Paper: PMC8164110
